Source: Rummagene, which extracts columns of genes from supplementary tables. Genes are given as human symbols even where the study used another organism, and not in the table's order.

Genes (10): CYP51A1 DHCR24 DHCR7 FDPS HMGCS1 IDI1 LDLR MSMO1 SQLE SREBF2
Column: cancers-14-04322.nxml--2008_Coulouarn
Caption: be identified. However, the core genes of these signatures did not have any overlap (**Table 5**)  Common core genes of HCC gene signaturesSTILRAD51AP1CDC20CEP55POLE2SPC24CCNB1KIF20ACDCA3CDT1

Genes (7): CHEK1 FEN1 GTF2H1 GTF2H4 RAD50 RFC5 RPA2
Column: cancers-14-04322.nxml--2010_Roessler
Caption: be identified. However, the core genes of these signatures did not have any overlap (**Table 5**)  Common core genes of HCC gene signaturesSTILRAD51AP1CDC20CEP55POLE2SPC24CCNB1KIF20ACDCA3CDT1

Genes (10): C8A CPB2 F11 F13B FETUB FGA FTCD HRG SERPINA10 SPP2
Column: cancers-14-04322.nxml--2010_Woo
Caption: be identified. However, the core genes of these signatures did not have any overlap (**Table 5**)  Common core genes of HCC gene signaturesSTILRAD51AP1CDC20CEP55POLE2SPC24CCNB1KIF20ACDCA3CDT1

Genes (13): CCT2 RPL10A RPL13A RPL27A RPL3 RPL35A RPL9 RPS12 RPS14 RPS17 RPS18 RPS25 RPS3A
Column: cancers-14-04322.nxml--2010_Andersen
Caption: be identified. However, the core genes of these signatures did not have any overlap (**Table 5**)  Common core genes of HCC gene signaturesSTILRAD51AP1CDC20CEP55POLE2SPC24CCNB1KIF20ACDCA3CDT1

Genes (5): ABAT AGXT ALDH6A1 DAO EHHADH
Column: cancers-14-04322.nxml--2017_Chen
Caption: be identified. However, the core genes of these signatures did not have any overlap (**Table 5**)  Common core genes of HCC gene signaturesSTILRAD51AP1CDC20CEP55POLE2SPC24CCNB1KIF20ACDCA3CDT1

Genes (10): CCNB1 CDC20 CDCA3 CDT1 CEP55 KIF20A POLE2 RAD51AP1 SPC24 STIL
Column: cancers-14-04322.nxml--2019_Guan
Caption: be identified. However, the core genes of these signatures did not have any overlap (**Table 5**)  Common core genes of HCC gene signaturesSTILRAD51AP1CDC20CEP55POLE2SPC24CCNB1KIF20ACDCA3CDT1

Paper: PMC9454845
